Paper: PMC7591752
Gene lists read by software from the paper's tables and supplementary files (Rummagene). Names were converted to human gene symbols, whatever the organism studied; row order is not kept.

Column: Table_3.XLSX-The_identified_miRNA-target-Unnamed_1
Caption: world. The detailed results of the identified miRNA–target regulatory network can be found in **Supplementary Table 3**  The Identified miRNA-target interactions and miRNA sponge interactions  Click here for additional data file
Genes (173): B2M, PARP8, GIMAP7, ARPC3, PSMF1, STRADB, ANKRD44, SERINC3, PURB, SRSF5, GOLPH3, RAC2, ETS1, PTPRC, ZNF217, YPEL3, DDX5, TUT7, TC2N, TUBB, TES, PRKAR1A, CYTIP, ITGB2, HSD17B11, PIAS1, ATM, M6PR, RNF149, RPL29, AOAH, FTL, CDK9, STK17A, RGS2, H3-3B, E2F4, XRCC5, NCF2, SHOC2, PNISR, CNBP, SH3BGRL, H2AC20, HNRNPU, FAR1, ZFP36L2, OXA1L, PJA2, RRAS, ZNF525, ROGDI, SNCA, WDR82, RSRP1, MS4A1, RPS9, RNPS1, TNFRSF13C, LEPROTL1, RBM39, DOCK11, FBXO7, HNRNPA2B1, RPL37A, TAGAP, ZNF324B, HNRNPH1, RPL35, ADAM10, SF3B1, KLHL11, RBL2, LDHB, PCNX1, STK4, NPM1, ARPC2, H1-4, IVNS1ABP, TRAM1, ADIPOR1, RPL13, ELF1, YBX3, CRLF3, GABARAP, CD44, UBE2D3, SERINC1, SFPQ, SRSF8, DPYD, PDCD4, PPP1CB, SRSF1, CORO1A, RPS16, TLR1, DDA1, OGA, C6orf62, FKBP1A, SLC25A39, CD74, CFL1, ATP6V0E1, ARPC5, CLEC2D, CD37, CFLAR, DDX6, NAP1L1, ARPC1B, SLC38A2, FGL2, FGFR1OP2, RPL11, PFN1, TMEM50A, WSB1, MCL1, SRSF3, DDX17, SALL1, RBBP4, LBR, UCP2, CAPNS1, S100A11, PGRMC2, CD55, MPP1, DCAF12, USP15, CDC42SE2, PPIA, SELPLG, DCXR, CSTB, KLF3, CHPT1, ZFAND5, TBC1D15, CAB39, ZBTB39, EMP3, SARAF, SLC25A6, FTH1, PCBP1, ATP6V0C, U2AF1, APLP2, PSMB9, NACA, RPS8, SSR1, BCL2L1, ARHGAP15, PNRC2, SIRT1, MORF4L1, AHNAK, ACTR3, TGOLN2, RAB7A, HSP90AB1, ACAP2, ATP5F1A, RPS3, VNN2, TUBA1B

Column: Table_3.XLSX-The_identified_miRNA_sponges-The_Identified_miRNA_sponge_interactions_by_the_Sensitivity_Partial_Pearson_Correlation_SPPC_method
Genes (46): SSR1, B2M, HNRNPU, RNF149, PDCD4, LBR, CDC42SE2, KLF3, AHNAK, OXA1L, SIRT1, H3-3B, SHOC2, DDX5, FGL2, TC2N, SERINC1, SRSF1, WSB1, PURB, DDX6, MCL1, NPM1, CRLF3, ARPC2, ETS1, ZNF217, CHPT1, IVNS1ABP, TES, EMP3, SLC38A2, HNRNPA2B1, ATM, CAB39, C6orf62, ADAM10, STK4, ACTR3, USP15, SF3B1, TGOLN2, WDR82, DDX17, ANKRD44, PNISR

Column: Table_3.XLSX-The_identified_miRNA_sponges-Unnamed_1
Genes (54): B2M, DDX6, HNRNPA2B1, ROGDI, XRCC5, PNISR, EMP3, DDX5, PNRC2, STK4, SSR1, KLF3, ANKRD44, SF3B1, ATM, PURB, IVNS1ABP, PDCD4, USP15, LBR, CRLF3, CNBP, RSRP1, NAP1L1, CAB39, TBC1D15, C6orf62, PPP1CB, SLC38A2, SFPQ, M6PR, AHNAK, SH3BGRL, RBL2, CFLAR, ADAM10, TES, SERINC1, TRAM1, WSB1, TLR1, RBBP4, TUBB, HNRNPU, CDC42SE2, CLEC2D, SHOC2, DDX17, PJA2, RAB7A, GABARAP, MORF4L1, PSMB9, TC2N

Column: Table_2.XLSX-ASD-related_mRNAs-ASD-related_mRNAs
Caption: between 1,044 miRNAs and 13,243 lncRNAs. The obtained miRNA–target interactions could be seen in **Supplementary Table 2**  miRNA-target interactions and ASD-related miRNAs, lncRNAs, and mRNAs collected in relevant databases  Click here for additional data file
Genes (1629): AMY1C, CFP, NAA15, PCYT1A, LTA, KRT26, HFE, DLGAP2, ACTB, SYNE1, PRKD2, RBMS3, F2RL1, KMT2A, BRCA1, ZMYND11, MAPK3, PHF8, POMT1, ADORA2A, ALDH1A3, CTSD, CASP3, IFNGR1, AP2M1, SCN2A, EXOC6B, PARD3B, GRM4, GLS, TPO, SLC29A4, HDAC3, KRT7, SH3RF2, AGO3, CTNNA2, WWOX, DMXL2, FOXP2, BICDL1, EFR3A, DNAJC19, MC4R, DSCAM, COL4A1, NTF3, ADARB1, GIGYF1, PITX1, PCDHAC2, ATP2B2, VLDLR, DNM1, DLX2, BCL11A, MEFV, CLCN3, WDR93, SLC35A3, CYP2C19, TRIM23, FGF12, DLGAP3, EBF3, MIP, GLRA2, CSF2, GABRG1, STAG1, HSPA1A, RAB2A, GJA5, DOCK8, YEATS2, ESR1, CHD5, SLC24A2, ACACA, MT-ND1, DLG1, SRD5A2, ARHGAP15, MYT1L, ROBO2, DDX53, GALNT8, ZNF626, GLUL, WNT2, CA6, SAE1, SLC22A3, PLCD4, BAZ2B, AGT, HYDIN, VPS13B, PCM1, CD5L, TRAPPC9, CYP2D6, GALNT13, ATXN7, GATM, CYFIP1, ZWILCH, CRK, BRCA2, AHDC1, CPZ, DYRK1A, DVL3, KLC2, MCC, TOMM20, AFF4, PHB1, ZSWIM6, HAGH, NDN, SLC45A1, FOLH1, BTD, RIMS3, PYHIN1, SCN4A, CX3CR1, TBC1D7, IQSEC2, TUBGCP5, DPYSL2, APCS, CPEB4, CCDC88C, CUL3, FGD1, GRIK2, TSPAN4, DPYSL3, PGLYRP2, ZNF8, WAC, PCDHA12, DLX3, SF3B1, ELAVL2, KCNQ2, IL9, RHEB, MFRP, GPR85, NIPBL, KIAA0232, MED12L, PIK3CA, HTN1, MAPT, NFIB, TDO2, LEPR, PC, DRD1, PON1, IRS1, TERF2, DMPK, CALCA, TAF6, ATRX, CTSC, APBA2, CNTN3, SLC22A15, AZGP1, GALNT14, EBF1, NGFR, SLC25A12, GPC6, CCT4, KCNA1, KCNT1, PSMD12, FOXP1, NDUFA5, AHR, CTNNB1, YTHDC2, CTCF, UCN3, TLK2, NRCAM, NTNG1, GALNT1, CARD11, CMPK2, LAMA1, DUSP15, GRIN1, GOLM2, PEX7, ZNF385B, CHRNA4, ETFB, SPAST, TTI2, RPP25, PCSK6, ADK, BRSK2, MEST, CELF4, TBL1X, HLA-DRB5, HTR4, GRM2, MTOR, UTRN, PCDHA11, DNAH3, KMT2E, GPR35, HS3ST5, INPP1, GSTP1, PCDH15, PLA2G4A, CYP11B2, ABO, EGF, MAGED1, BRS3, PIK3CG, TECTA, HRAS, DDR1, ILF2, NRGN, ADCY5, NR3C2, MTR, ZNF559, GABRG2, KMT2C, DYDC2, DOCK10, GRIK5, LILRB2, MAPK8IP2, SLC4A10, GRM8, NRAS, PLN, RLIM, CACNA1G, BMAL1, RGS7, SLC25A39, GJA8, TRIM33, SIK1, LRBA, NCKAP1, HCFC1, IL1R2, NOS1AP, NUDCD2, PCDHA3, SYT3, ZBTB20, GABRA5, GABRB2, RORB, HDAC8, CACNA1A, STT3A, LNPK, CD99L2, GABRB3, DLG3, PCCA, WNK3, GSTA1, ARHGEF10, SCN9A, SLC35B1, PCDHA9, HTR1B, TNIP2, DIAPH3, EML1, CHAT, EXOC5, MAP2K1, CASP1, FAT1, SRPRA, TCF4, ZNF713, VIL1, CYP11A1, DPP10, AGO4, PHIP, TBC1D23, SLC16A3, CTSL, BTRC, SLC12A5, ATP10A, CTSB, SGSM3, DNM1L, NLGN4Y, TAFA2, JAK2, CACNA2D1, PAX6, GZMB, HOXB1, KIF5C, CHD7, CCNG1, ACTC1, P2RX4, OTX2, GRIN2B, EDNRA, ACADSB, CTTNBP2, GABRA4, CAMK2G, LRRC1, KRR1, KCTD13, EXT2, IQGAP3, EYA1, BIN1, TNRC6B, PPP2R1A, OR1C1, ZC3H4, PDE4B, CDH15, CNTNAP3, AGTR2, CACNA1F, CDH8, LRRC7, ASB14, SLC38A10, DIP2C, CREBBP, AP2S1, ZNF292, CSNK1E, MDK, TMEM39B, NSD1, DIP2A, ABAT, KLF16, ARHGAP11B, SERPINH1, HDLBP, KCNMA1, PCCB, PRUNE2, ANK2, ADCY1, SRCAP, NGF, CLSTN2, CNTNAP2, XIRP1, SHANK1, MYO1A, APRT, COP1, ACTL6B, PLPPR4, TRIM32, GABRA1, ATP6V0A2, ROBO1, ADM, IGFBP3, GRIK1, AGRP, PCDHA7, CHRNA7, NOS1, SUPT16H, ZNF548, SLC1A2, SKI, OCRL, SYT17, TEK, RPS6KA3, IL10, EPHB6, SYT1, APBB1, LYZ, RNF25, GRIN2A, XPC, DLL1, GAMT, FBN1, GABRQ, DAB1, P2RX5, NCAM1, GABBR1, HLA-DQB1, DOCK4, HOMER1, ADAM10, CD40LG, DDX3X, SLC22A9, OFD1, SYN1, ATG7, RAD21L1, EXT1, KIF21B, PCDHA10, MSH5, MSR1, MT-ND5, GSN, IL1RAP, ELP4, ASL, SNX14, AIF1, PTCHD1, CHRNB2, GRPR, CHD8, NTRK1, CDH22, AGER, GTF2I, ASS1, ABCA3, AGFG1, MFAP1, PAK2, KCNJ1, RERE, ALDH2, UPF2, MYO5C, DAPP1, ASNS, NFKB1, H2BC11, SUCLG2, ZNF18, MCM6, GMDS, IFNG, RNPS1, SNTG2, QRICH1, DLG4, GRM3, FABP1, CDH9, PLG, MT-CO2, PRL, DPP6, IFNA13, CDK13, DAGLA, ITSN1, SPARCL1, USP45, CCIN, KCNC1, PPM1D, COMP, SETBP1, ADSS2, HTR1D, AMPD1, CSMD1, ITGA6, ICA1, IL15, DDX11, MBNL1, CHRNA3, CNGB3, FGFR2, NHS, UBE2H, ADSL, CORO1A, ABCA13, DPP4, GADD45B, ELN, SMG6, NAGA, KCNA2, AVPR2, PPARG, DPYD, EXOC3, RAD21, TERT, NAGLU, PAPOLG, DDC, BAG1, KIF1A, CHD1, PREX1, KHDRBS2, POT1, BDNF, SLC6A1, HTR7, NLGN1, TPH2, SLC30A5, KDM6A, CEP135, NEUROG1, POLA2, CD276, DNTT, ITPR3, DNAH17, PRLR, HLA-DPB1, TOP3B, UBE3B, ERBB4, UBR5, TRIP12, NUAK1, IGF2, HIVEP2, MLANA, NAALADL2, SH3KBP1, SIN3A, FLG, SNX19, TBC1D31, MAP2, SH3RF3, ASPM, ACHE, KCND2, MAPK10, DLX5, DLX6, GRM1, LAMB1, DST, LNPEP, KIR2DS1, SASH1, RANBP17, SOD1, DBI, IL1RAPL2, WNT1, AVPR1B, EPHA5, RBM27, PRKN, NCKAP5, UIMC1, NTSR1, HNRNPU, UBL7, PBX2, RPL10, PVALB, GABRA2, ARNT2, MYOZ1, NBEA, POMC, RALA, SMAD4, FBXO33, DCUN1D1, DECR1, CEP290, HSPA1B, LRPPRC, P2RX7, ZNF517, SND1, ADA, TSPAN7, IL18, HOXA1, CYP27A1, CPOX, MSANTD2, ESRRB, COX8A, PTPRB, CIBAR2, KIR3DL1, GUCY1A2, CYP2E1, DMWD, NTF4, AREG, AVP, NRXN2, MBD3, PPARA, CAMSAP2, CLN8, FABP3, PSD3, NKX2-5, OPHN1, MFGE8, PTGS2, TSLIG3C, SLC25A14, COL9A3, ACAN, MBD6, PCDHGA11, NLGN3, MAPK1, ELK3, CHRNB3, GAN, FCRL6, CD69, PLP1, EPS8, CNR2, ERCC2, JMJD1C, ASAP2, XPO1, LMX1B, OPRK1, ARHGAP24, FRMPD4, CDK8, CLSTN3, TAF1C, TBCK, TBR1, AP1S2, NEO1, GIGYF2, MYO1E, CAMK2A, MECP2, FBXO40, DCTN5, SMC3, MTHFD1, C12orf57, NPAS2, EIF4G1, TTN, CD38, SCN7A, FOXC1, CACNA1B, GABRG3, ITPR1, CDK5, RAB39B, FGF2, PPFIA1, ABCA7, NDST1, C15orf62, PAX3, COMT, SLCO1B3, GPD2, HLA-A, MKI67, SLC25A27, PITX2, ADNP, HTT, ZNF827, INS, TSC2, HSD11B1, SLC25A24, CDH10, SERPINA5, SRSF11, NUP155, TSN, AKAP9, HLA-DMB, IRF2BPL, NOTCH1, SATB1, CDH7, IL1A, USH2A, ACTN4, CDKL5, PPP2R5D, DENR, STYK1, FHIT, SCFD2, AVPR1A, CACNA1C, PCDHA6, LGALS7, GPR42, MT-CO3, FLT4, ATP8A1, GRID2IP, EIF3G, ZBTB16, MEIS2, DAPK1, AFF2, AKT1, ETF1, EIF4E, DLGAP4, MED12, GDA, ADRA2C, AFP, CAT, EEF1A2, PRKCB, CHKB, TAF1L, SMARCA2, ARSA, ADORA3, AMY1A, CELF6, USP7, CNOT3, FOXF1, GEM, ACP1, POU3F2, AGAP2, HP, CTNND2, EPPK1, FAM135B, MYO9B, BCORL1, NLGN2, PKP2, CAST, DCX, PRKG1, HTR3A, NEUROD2, NDUFS1, GRM7, OR2T10, HLA-C, MTNR1A, CRHR2, ALDH1A1, TBL1XR1, MTNR1B, SNAP25, MT3, MSX1, PRICKLE2, CNR1, EPHB2, NR4A2, MEF2C, PDE4A, CALB1, VDR, SPP2, KHDRBS3, EMSY, SAMD11, NCOA1, PLCD1, CTLA4, NPY5R, PCDH19, CDH11, PSD, RFX3, RAB43, VIP, MCM4, HLA-DRB3, ALDH5A1, ABCA10, USP15, PIK3CB, BCL2, CNTN4, CAPN12, ITGB3, PCDHA4, HECTD4, FAP, WDFY3, ZNF774, PPP1R1B, PCDH9, GPHN, FKBP5, SLC33A1, MTHFR, EP300, MYH10, PXDN, CAMK4, C5, GABRB1, SEMA3F, KCND3, SOX5, SHOX, ZMIZ1, NINL, CEP41, GLIS1, GLP1R, CAMK2B, POLA1, RAI1, POR, ANKS1B, ARHGAP5, MSX2, CACNA1D, EPHX2, GNB1L, GLO1, PACS1, NTNG2, APP, SLC7A7, SETD1B, SRGAP3, CPT2, NFKBIL1, MBD1, ANKRD11, GNAO1, NRP2, MAPK14, BRD4, SON, UBE2K, MARK1, SRRM4, OR2M4, PBX1, EHMT1, GOT2, NDUFV1, HNRNPH2, STS, LZTS2, RASSF5, PIK3R2, DISC1, CAPRIN1, OPRM1, APOD, PPP3CA, GSK3B, GRM5, BAIAP2, FYN, ATP6V1A, PAH, TRRAP, ABCB1, PLXNA3, HTR2A, FLT1, APH1A, MEF2A, STK39, GFAP, PAK3, KMO, NSMCE3, ZSWIM5, SETD5, SLC9A9, CYLC2, ACY1, SSRP1, SEPTIN5, OPN1SW, IL17RA, GSTM5, ITIH3, NLGN4X, ADRB2, NUP133, CNKSR2, PIGH, COL28A1, DOCK1, GAP43, RALGAPB, TNN, KLRC2, AGAP1, MBD5, CIB2, DNASE1L3, OGG1, PRF1, ODAD4, CDKN1B, SETD2, HMGB1, CC2D1A, CPB2, CYP2D7, ATP1A3, MAOA, NACC1, AGMO, MT1A, ARVCF, DGKK, PACS2, SLC7A3, BMP1, SCP2, HGF, SMURF1, BST1, CS, ACE, LRFN5, CACNB2, GABRA3, FAM47A, DRD4, MUC4, BCKDK, CLASP1, DRD2, BRINP1, ARID2, AR, RIT2, DNMT1, CDX2, TSPAN17, IL2, HPD, DEPDC5, GNA14, INTS1, ZNF804A, DAB2, ITGAV, TH, DHCR24, CA2, LAT, CGNL1, SEZ6L2, CNTN5, MUSK, UPB1, GAD2, GRP, ADRA1A, ALG6, ERG, LAMC2, IFNA1, HLA-DQA2, MMP16, FGFR1, USP9X, MRC1, CXCR3, SLC6A4, SLC13A4, GPX1, DLG2, USP9Y, ZMYND8, ASH1L, EIF4EBP2, PTPRC, LIMK1, CHAMP1, FADS1, LIG4, FAAH, MIF, BMPR2, UBR7, NRG1, SHANK3, KNG1, GJB2, KIRREL3, COL6A1, GPC4, SYNGAP1, TAF1, FER, HOXB8, SETDB2, IL1RN, CADM2, UPF3B, AARS1, DGKZ, DTNA, HTR3C, UNC13A, MT-ND4, HLA-G, MRTFB, ANK3, SLC16A7, CTNNA3, DNASE1, CADPS2, PDZD4, OXT, MYO5A, FBXO15, SYNJ1, SLC30A3, MET, OGT, APC, CIRBP, EGR2, H2AZ1, CMIP, MBD4, LDHB, C2, CLTC, OMG, DYDC1, CHRM3, NPY1R, SCN5A, POLR2A, DPP3, EPHA6, PER1, MED13, ADCYAP1R1, APOC1, VRK3, ERMN, NFE2L3, LRP2, NIPA1, KANK1, PLXNB1, SLC39A11, POU3F3, SLITRK5, TCF20, FGF14, LMNA, TAOK2, CAD, TOP1, KIAA1586, PRICKLE1, PRSS38, DHCR7, ACADL, FOXE3, CD79A, CASK, HERC2, UBR1, PPP2CA, PRODH, KMT5B, HMGN1, IL4, PSMB9, CACNA1H, GDNF, GRIP1, LHX1, CYP1B1, GPRASP2, HCCS, BRAF, WDFY4, KPTN, PCDHA2, GDI1, GJA1, GLDC, HTR5A, ARSD, ST7, TSHZ3, PLXNA4, NPPA, JARID2, PRKCA, BBS4, ITGA4, MMP3, PCDH11X, TCF7L2, DAO, IL7, FBXO11, LZTR1, SHANK2, PCDH10, PDE1C, MBP, MEGF10, DLX1, MT-ND6, EN2, CUX1, MAPK7, MDGA2, ASIC2, KCNJ12, CYP21A2, THRA, DUSP22, OR52M1, RAB19, DVL1, TMEM231, MOCOS, MED13L, AUTS2, HOXD11, KATNAL1, OTUD7A, PATJ, MKX, FGA, MAPK12, HDC, CLK2, GRIN2D, HLA-DPA1, SLC27A4, GH1, WASF1, TAFA3, RAB11FIP5, NR1H2, HLA-DQA1, GABBR2, NCKAP5L, SYAP1, AMT, HIVEP3, IGFBP5, ATRNL1, NAV2, BUB1, GP1BB, KIT, PPP1R9B, TBC1D5, DLD, IRF1, LRRC4, VSIG4, PAK1, ACSL4, EGFR, IDS, YY1, POMGNT1, NFE2L2, ENO2, LIN7B, GSR, ARID1B, OTX1, PAFAH1B2, PTBP2, NR1D1, SPEN, PECR, CARS1, EP400, DHFR, MYO1D, ANXA1, TANC2, KIF13B, LDB1, FABP5, METTL26, ESR2, DEAF1, ARHGAP33, PIK3CD, DNMT3B, PRR12, UBN2, RORA, STAT1, ZC3H11A, TRIO, ELAVL3, DNAH10, ZNF407, CCSER1, PPL, MARK2, SLC6A8, TM9SF4, BRWD3, C4B, SYN2, CIMAP1D, GRIK4, IL16, RBFOX1, LEO1, CYP11B1, FEZF2, KDM4B, SGSH, TSC1, CLTCL1, NDP, LASP1, CCDC91, ALB, PTGER3, CREB1, EGR3, GRIK3, IL13, CNTNAP4, PSMD10, PECAM1, MBOAT7, OXTR, SATB2, KAT6A, TNC, RHOXF1, PPP2R1B, MTF1, BTAF1, CCNK, CDH13, SET, PDCD1, GGNBP2, PF4, MCPH1, YWHAG, FRK, PHF12, HDAC6, KDM4C, BIRC6, NEXMIF, FH, PCDHA1, BCAS1, SCN8A, KCNB1, AQP4, NRXN3, CYP19A1, ASMT, CHD2, PRKAR1A, THBS1, F2, FURIN, SYNCRIP, CAPG, NFIX, PSEN2, ZNF462, GABRD, PTPN11, CNTNAP5, MYH6, PRKD1, MIB1, DHX30, GSTT1, DMD, SLC7A5, MACROD2, SBF1, SDK1, SMARCA4, CBS, KANSL1, ST8SIA2, SLC9A6, RBM8A, TRPM1, GRID1, CHRNA1, SH2D1A, PTEN, AMBRA1, YWHAE, ASXL3, KDM3B, DIPK2A, CDC42BPB, PHF2, ARX, CHRNA5, PRPF39, CIC, RAC1, PPP1R3F, DOLK, GCG, KDM1B, TNFRSF17, NR2F1, HECW2, PLCB1, EXOC6, THAP8, BPTF, XRCC6, PITX3, SCN1A, DYNC1H1, NELL1, GRID2, TRPC6, STX1A, FOXG1, INSR, DIXDC1, GRIA1, GAD1, CXCL8, STXBP5, TRAPPC6B, ERBIN, NOTCH4, UBA6, HLA-DRB1, KDM5C, PDK2, MEGF11, FOSL2, PER2, RELN, INTS6, CHST5, HTR2C, CNTN6, CADPS, CUL7, GNAI1, WDR26, TBX1, GNAS, CP, SLC1A1, F2R, SETDB1, PCDHA8, ASTN2, MTX2, NPTX2, ADAMTS18, CD44, RNF135, TGM3, KCNK7, VASH1, LRRC4C, UNC79, IL1RAPL1, LRP2BP, TERB2, PCDHA5, OPN1MW, CHD4, CASP7, GLRB, TMLHE, GABPA, RB1CC1, GATA4, PTPRT, AHI1, TYR, CHM, CNTF, NFIA, SYN3, DRD3, GPR37, SEMA5A, CASZ1, HNMT, PDE4D, NUP98, ADRA2B, TM4SF20, PCDHAC1, COL4A2, CECR2, IL17A, GSTM1, CSNK1D, UNC80, CYBB, CRP, DNER, ANGPT1, CBLN1, CDH2, PPARD, KCNJ10, CRH, PINX1, KIF14, PKD2, MTRR, NTRK3, TET3, EPC2, TET2, NR4A1, MYH4, PAM, MAP1A, POGZ, HDAC4, PRKAR1B, MLF1, PLAUR, JAKMIP1, NFIC, DBH, H1-4, FABP7, HLA-DMA, ANK1, PAX5, LAMC3, MOV10, LRFN2, NF1, PTK7, PAFAH1B1, CHMP1A, CUX2, TSPOAP1, IL6, MME, MMP9, FMR1, NCAM2, UBE3C, RASD1, ELOVL2, POLG, NTRK2, KCNQ3, PCDHA13, CHD3, APOE, NCOR1, MYO16, CLCN4, VEZF1, PIGC, TRAF7, HEPACAM, AGO1, MOG, SERPINE1, NPY, KCNJ2, GPR139, AMY1B, CSDE1, RIMS1, BMP4, CACNA2D3, VAMP2, SNRPN, UBE3A, CACNA1I, MSN, GNAQ, CADM1, NRXN1, HTR1A, F13A1, PCDH8, LRP1, DLGAP1, AGBL4, ADGRB3, NEGR1, ATP1A1, ASTN1, SLC6A3, REEP3, ARHGEF9, DIO2, ZFYVE26, GHR, CYP1A2, FOLR2, FAN1, IMMP2L, GAS2, KDM6B, COL11A1, TM4SF19, MAOB, DNMT3A, IL1B, IL5, CACNA1E, MAL, SMARCC2, NOS2, PRKDC, RPS6KA2, PHF3, IGF1, SDC2, LEP, ARHGAP32, MEMO1, ALOX5AP, LPL, KCNS3, HSPA4, PPP5C, NONO, HUWE1, HES1, NEFL, PDZK1, NTS, L1CAM, PENK, MUC12, AANAT, TSPO, HLA-B, RAPGEF4, HLA-DOA, P4HA2, KLC1, KCNJ15, PNPLA7, PHF21A, SMC1A, CD40, TAOK1, GRIA2, KAT2B, FGFBP3, STXBP1, MNT, DDT, PHRF1, SNX5, ITGB7, CALB2, NXPH1, DDIT3, MAGEL2, EZH2, KATNAL2, MT-CO1, KDM5B, NIPA2, GUK1, FOLR1, ADCY3, DIO3, NR3C1, NEDD4, SLIT3, HCN1, CAMTA1, DRD5, RNF38
